Paper: PMC9932173
Gene lists read by software from the paper's tables and supplementary files (Rummagene). Names were converted to human gene symbols, whatever the organism studied; row order is not kept.

Column: 41467_2023_36392_MOESM3_ESM.xlsx-SD3-Unnamed_20
Caption: To estimate the heritability of **2**  Supplementary Data 1-17
Genes (7): GC, IRF1, KITLG, NPFFR2, PTPN1, SLC25A37, TXNDC8
